Source: Rummagene, which extracts columns of genes from supplementary tables. Genes are given as human symbols even where the study used another organism, and not in the table's order.

Genes (14): CBFA2T3, CCNE2, DSCC1, EPHX2, EZH2, FBXO43, GINS4, HEXB, RAD54B, RHPN1, SQLE, TBC1D31, TMEM220, TONSL
Column: fonc-11-647253.nxml--Gene
Caption: 14 genes with the highest CNV and the corresponding clinicopathologic stage are shown in **Table 1**  Gene copy number variation associated with PRAD clinicopathological stagingTMEM220–10SQLE1RAD54BHEXBGINS4FBXO43EZH2EPHX2DSCC1CCNE2CBFA2T3TBC1D31TONSLRHPN1

Paper: PMC8047072
